Paper: PMC13592696 (part 8 of 9)
Source: Rummagene, which extracts columns of genes from supplementary tables. Genes are given as human symbols even where the study used another organism, and not in the table's order.

Column: pntd.0014593.s006.xlsx-1_0_UP-OROV1_Only
Genes (943): OGN, RPS6KA3, SH3KBP1, LAMP1, IFI16, NCAPD3, GATAD2A, EIF4E3, TLDC2, CELSR2, ERI1, CBR1, PREX1, NCKAP1, WDTC1, TBC1D5, TEX261, MYO1B, PSMD1, GFRA3, SRP72, FLACC1, RSPRY1, CCDC170, NOTCH2, MYO5B, DDR2, TFPI2, SCG5, NYNRIN, IRS2, APOE, CMTM6, PCSK7, RPS15A, UXS1, EIF3E, RPL10A, ARID3B, TMEM187, PRPF8, DZIP1, EXOC6B, MYD88, TMEM220, NETO2, AP5M1, PXDN, PHF14, MEGF8, PRKCI, PGAM5, SMPD1, SLC2A10, GNAT2, SLC25A33, USP32, EIF3L, UPK3B, LIMS1, XXYLT1, CDH3, NOMO3, PLXNA2, NTN5, TGM2, SLC30A5, RALGAPB, TAP1, MEA1, FLNB, GTF3C1, FBN2, GUCY1A2, ZCCHC14, MMD, DPP4, PRSS36, TMEM144, ODAD4, SLC41A1, SPATA31F1, STIM1, NAPA, LIPG, MORC4, IMPDH2, CORO7, GRID2, SETD1A, SRM, MT2A, OSTM1, SPECC1, DDI2, NOMO1, CEP104, TRPC1, ALDH1L2, DGKZ, GNS, CASK, CYP1A1, MIOX, DUS1L, CCAR2, NUTM1, GALNT1, GIT2, KLHL26, EML4, TRIM14, EEF1A1, PCCB, LRRK1, URB1, PITPNM1, PLCH1, VIP, CALU, ECPAS, FSCN1, ABCA12, ANKIB1, R3HDM4, HNF4G, TMEM129, SCAF1, SLC5A2, PLA1A, STX3, AOX1, HSH2D, SPCS3, LY6E, GJA4, KIAA0930, SUMF1, BAAT, TKFC, SDC3, PLEKHG4, PRLHR, RASEF, MYBL2, PCDHB3, OSBPL8, PSMD2, EDC4, VPS8, ILK, SMC6, DPY19L3, SYTL3, PPP4R1, TMED8, NUMB, LRRC58, TMEM106B, NBPF20, TP53, ZNF816, TLN1, TRAPPC8, GLDC, SLC66A2, ANAPC2, KLHL5, PTPRA, DNAJC1, SMARCC1, STAT3, TAF10, RRBP1, ITFG1, SEC31A, TRAF7, HDAC3, BABAM2, SEL1L3, SND1, FNIP2, USP20, OPALIN, ATG2B, FER1L5, CMPK2, RAB3GAP2, RBBP8, ZFAND3, POLD1, FBXW4, CHST14, SCN11A, ERMP1, MALSU1, SYT3, TAF13, DDX19A, AGBL5, THAP12, ZNF652, ACOT7, LIN28B, IGF2R, SYNRG, ABCG8, STK10, CLTC, SCAP, GINS4, USP15, PLXND1, NCEH1, OPRL1, CYP3A4, MAPK1, MAPKAP1, METTL21C, DAP, GREB1L, PKDREJ, STOX2, TRIOBP, ELP1, COBL, POLG, DGCR2, KTN1, PLBD2, DEF8, GALNT2, MGAT5, SLC30A6, PHKB, RUNDC3A, DPY19L1, GRAP, ACSM3, SPATS2L, AMFR, FPGS, KIRREL1, GNAI3, GOLGA4, AGBL3, ADAR, FAM228B, PKP3, ELMO1, CD38, SLX4, FUBP3, NLGN1, SHKBP1, INSYN2A, NAV1, TAL1, RTTN, STAT5B, SUPT6H, ERAP1, VPS33A, ITGAV, ENTREP2, POMGNT1, PYGB, DSG2, DCTN1, ANKRD46, SEPTIN4, GPR153, TIMP2, APOOL, SURF1, RSU1, SLC9C2, CCND1, AOAH, ALG6, DDHD1, HEXB, BCKDK, NCBP3, EIF4G1, FAM135A, VXN, GCN1, ZDHHC3, FAU, SAMD4B, MFN2, GALNT7, AP3B2, PDPR, LY75, MIA3, ADK, PLSCR1, GBX2, METTL15, ZNF761, GPR107, ABHD5, SPEN, MED14, FARSB, HPSE, SLC9A6, TTL, GNA11, VPS39, LRP10, GNAZ, RNGTT, CLDN11, KAZALD1, ACTN1, EMILIN2, MYO18A, GASK1B, EP400, PRELID1, TMX3, MED16, CYB5R5, DAPK3, ESPNL, CRHR2, STAB1, ATG14, LMTK3, DOCK9, ARHGAP5, CCNT1, SLC26A4, CEP290, SLC35E1, FAM120A, SLC2A5, LYPD6B, PML, IFNL1, NXPH1, LRPPRC, BCR, DYM, RAB6B, ADAMTS7, ADCY1, DAZAP1, HLA-DMB, CD81, MAP1B, RHBDD2, ANKRD53, FN1, PTPRK, TMEM182, FNDC10, DMD, SCAF4, PHKG1, ONECUT2, BRI3BP, GZF1, ANKEF1, RHBDF2, KRT17, RANBP2, SH3GL1, TAFA2, NOL8, DHRS7B, GAPDH, FBLN2, GDAP1, SYT1, CLPTM1, ABCC6, AGBL4, MAP1S, MYH9, MZT2B, NIBAN2, SCG2, HECTD2, EFR3A, SAMHD1, CRACDL, TNPO1, CDH1, ATP6V1C1, TMEM192, ARFGEF2, PCYT1A, CHRNB2, TFDP1, BICC1, UGGT1, SATL1, ANKRD13B, ZFHX3, WDR11, NOC2L, TIE1, DHX29, STK31, SCGB3A1, USP11, CHPT1, IL1R2, AHNAK, SPRING1, RBPJL, SCRN1, NOL6, HSD17B1, AP1B1, DNAJC3, SNAP29, SMIM18, RPL7, GPS1, CD247, RPL5, ATG2A, FSTL4, MAPK3, CAPG, FUCA1, GTF2A1, AP4M1, FAM53A, HUWE1, RPS3A, CRYBG2, TMEM74, CYRIB, TTLL5, POU6F2, SACK1H, ATP5MF-PTCD1, IQGAP2, CEP162, ZNF28, COTL1, MXRA5, FRS2, PLCD3, B4GALT7, CELF4, FBH1, SMKR1, TKTL2, YTHDC2, DRICH1, QARS1, TLN2, FGD5, PRKACA, RCBTB1, RPL39, BCL7C, SLC45A4, LDLRAD3, OGFRL1, PMS1, ARHGAP42, ESF1, INPP1, GCC2, PACC1, EVI5L, ISYNA1, CPO, XYLT2, CDC42EP3, ELOA, YBX3, IL13, RAB22A, ADORA2A, GBF1, PPM1H, SLC16A10, NEK6, RRAGC, VCL, CEP68, NEO1, EIF4G2, CRYBG3, REP15, UBE4A, LRRFIP1, RB1, ERI2, SEPTIN8, ABHD8, LRP1, ALDH1L1, HIP1, COL4A1, LIPA, SLC7A5, PREP, PLD3, FRK, FBL, RNPEPL1, GAMT, SNRNP200, DNTTIP2, TIAM1, SLC27A4, BLNK, ADAM19, RPS8, PHACTR2, TAOK3, SPTLC2, CTNNAL1, CYP3A5, BFSP1, HPD, USP24, LRRC17, F13B, ECM1, OAS2, ZNRF3, SLC52A2, CYFIP1, LMNB2, AP2A1, RPL35A, PBRM1, CBL, SCARA3, SLC31A1, CMTR1, ADD3, ZMIZ2, INPP4B, GGA3, ZNF329, PI4K2A, MRPL37, MATN2, USP40, EDEM3, ZC3H18, NDOR1, GOLGA5, TPRN, GUK1, PHTF2, CHST2, USO1, SMARCA5, DDIAS, SPX, SLC25A20, FASN, CTSD, ELAC2, MUTYH, SC5D, ICE1, LAD1, PPP1R37, SPOCK1, ZNF675, GJB4, IGF1R, PLXNB2, AAK1, PCDHB9, H6PD, FAM186A, APOBEC3H, ZDHHC4, SMTN, RPL34, FBXO11, NCOA1, LAMC1, ELP4, TRAPPC13, GRINA, SBF2, FKBP7, CTF1, SLC7A8, MYO1C, PRRC2C, DIP2B, CCNYL1, AP3S2, MYH10, TBR1, GPR156, NADK2, PRAG1, ANKAR, CD109, NUP93, ANGPTL8, ATP1A1, HSD17B12, EXOC4, NCAPG2, SLIT2, SH3BGR, SIM1, CTSZ, C2orf76, TCOF1, TACC3, AGPAT1, PAM16, ABCA1, LLGL1, ZNF778, LPAR3, COL26A1, SYNJ2, PSME3, SUN1, SELENOO, CDC50B, TTC13, DRC5, LSR, GNGT1, DVL3, TTLL12, ZNF90, ITIH5, ADH1A, RELCH, TMEM54, SPTAN1, AP3S1, CLU, IL32, FAM111A, EIF3H, IL13RA1, SLC35F6, NME9, RIMOC1, TAC3, STMP1, ADAM15, GREM1, BOLL, RPS24, CD276, SLC39A5, RSAD2, TUFT1, B4GALT2, CTC1, IQGAP1, KIF14, ATP11C, ARHGAP17, IPO13, SEPTIN2, ARHGAP1, GDI1, LGALS3BP, SLC18A2, PAQR3, TEX2, ANXA1, TRAPPC14, UNC93B1, CTSB, CHPF, USP48, OCRL, ITPR3, TTLL7, COLGALT1, MAP3K10, EPN1, ZFR, STIL, DNM2, KIAA1549, APLP2, SMPD4, PINK1, TMEM143, NPPB, C1orf116, SLC4A2, MLIP, GNB2, SUCO, F8, PSD4, RPL6, NEU1, IGFLR1, FOXR1, ABR, ACTN4, ITSN2, TRIP11, WIZ, HECTD3, ATP8B1, C9, RAB42, CD164, SLC33A2, EPO, RGS20, MCAM, RARS1, PTK2, GMFB, RRP12, CGAS, DIPK2B, OR1E1, MIPEP, NECTIN2, NEURL4, FGD6, ZC3H7B, MKI67, TRIM28, FRMD7, CCM2, TBC1D9, PAQR8, CIZ1, ESYT2, PRRC2A, SUSD5, SART1, HIRA, NEURL2, OAS1, PCM1, CAVIN1, FKBP9, CRELD2, CAPN10, PPP6R1, PPP1R3F, TINAGL1, PLCG1, SGTA, OR2A4, GSR, PRSS23, CRACD, LRRC15, EGFL7, PDE7A, KIF5B, MYOF, RPL22, FDXR, VWA8, ESAM, SHROOM3, PANX2, BICD2, ABHD12, SLC43A2, SUPT5H, ADAMTS9, MCC, IPO9, POLD2, TMEM216, BCAP29, OPTN, RAI14, LIMA1, CAB39, IRAK4, PTPRF, NWD1, OPLAH, ERC1, TOGARAM1, CNN2, LARGE2, EEF2, CCN1, SEC61A1, FANCI, FERMT2, TNFRSF12A, RFLNB, EIF2AK2, COLQ, RUSF1, KIF5C, SLC16A5, DIAPH1, PIP5K1A, DEGS1, PRKCSH, COQ10B, HPCA, IFITM3, SLC30A7, NSF, COPS8, ROCK1, TBC1D1, DHX30, LGMN, RPS6KB1, PURA, STK33, SEMA5A, AKAP12, PTPRJ, TPR, CCDC88C, RHBDF1, ALDOC, RPL7A, SKI, ARHGEF12, VARS1, NOC4L, NOMO2, P3H2, CARD10, TBL3, COL20A1, VSIR, TMEM245, HS6ST1, RINT1, EPM2A, EFEMP2, PLSCR2, ASL, LETM1, CYB5R3, NMRK2, ACSL5, CDK6, TRABD2A, ELL2, GAB1, SLC38A12, RPS27A, C6orf132, CASP1, DPP9, UFL1, CYTH3, LTBP1, LAMA1, KPNA4, SRPRA, SCNN1A, TCFL5, MAGT1, NEDD4L, PLEKHJ1, RBM45, CFAP73, F5, TACC1, E2F7, MGAT1, SGO2, TMC6, NAGLU, PLS1, CLPTM1L, STARD13, BCO2, PHF19, KMO, PARM1, TTI1, TOP2B, INAFM1, LDB1, NCBP1, PYROXD1, CLVS1, SLC66A3, TRIM37, OGDH, CAMK4, SPTLC1, GLUD1, PHACTR3, SAMD12, CPNE2, RAPGEF2, MAN2B2, MS4A2, CCNA1, CPT2, OPN3, ECE1, CALHM6, CAP2, RBM15B, TBC1D13, ZNF621, PRKAR2A, GRK2, DNAJC10, CCNY, IL6ST, BCDIN3D, PCDHB10, RPL21, GATM, TMCO4, BCL6, STAT1, C4BPB, ANGEL1, CLUL1, KCTD5, XYLT1, CIC, SCYGR5, WDR81, ZDHHC12, GPR3, SRR, FARS2, PLPBP

Column: pntd.0014593.s006.xlsx-1_0_UP-OROV2_Only
Genes (836): CNTN2, FBXL15, ATP10D, CDADC1, RTL9, EPHX2, ZFPM1, ATAD1, CACNA1D, GOLGA6L4, ING5, GPATCH1, C20orf96, INPP5F, TP53TG3F, NELFA, MAPDA, NLK, GAB2, ASIC1, ZFP41, ALG13, SEMA6D, CEP15, FOSB, USP35, SDC1, PBX4, ETV3, LRRC43, ALKBH3, C8orf76, TBC1D22A, CBR3, CA5B, TUT4, WDR6, TTC38, VAMP1, C5AR1, TMED4, FANCM, FHIP1A, DENND11, NRG4, COL17A1, LARP1B, C16orf86, DAP3, TGM4, NDUFA13, MTHFD2L, PPP1R15A, TEX9, CYB5D1, TIMD4, MT1X, KCNMB4, MRTFB, XNDC1N, LOC124900193, OSGIN1, NEU3, SUDS3, HSD17B8, EGFL8, ZNHIT2, DNAJC4, EXOC3L1, MTO1, CACNA1A, ZNF426, PROZ, PPIE, UPF3A, PCDHB14, SLC7A6, HHIP, NAA40, HNF1A, BET1L, LIPH, IGDCC4, GLIPR2, TTC12, TP73, DNM1, NRN1, POTEJ, ZNF385C, NFS1, IQCE, AK9, VGLL4, SSBP2, FAM76A, C11orf65, CPNE9, KANSL1, SLC16A12, SLC6A6, SPNS2, PPP1R15B, NKX6-2, MMP23B, KCNC4, SETD4, TOB1, RNF115, FRMPD1, SNRNP35, SLC46A2, CCDC200, KCNIP2, ECD, TNNI2, OAZ2, ZFTA, TMEM234, TEF, TVP23C, JMJD7, NACC2, KLHL12, CNTNAP3B, NPC1L1, CAPN7, ARFGAP3, SDR42E2, BCL2L14, GLS2, FBP2, MLF1, ZNF26, TOR4A, PERM1, ICA1, TAF1, OR2AT4, ZFC3H1, PABPN1, OVOL2, ITIH3, SASH1, ANKRD33B, EIF2B4, CFAP210, CRIP2, KAZN, TFCP2L1, FANK1, TRMT44, WRAP73, LRFN4, CDC25B, ZNF195, ZNF44, KLF8, CEP128, PCDHGA5, PPFIA4, ZDHHC17, ARHGAP9, CPNE5, RAI1, RNF126, ALG5, MAP1A, CCDC97, DNAH5, PRDM5, MAK, NCKAP1L, ZBTB37, CCSER1, SH3GLB2, C4orf36, AMT, GFPT2, POLG2, CBX7, TULP1, CLASRP, MAFK, ZNF70, STX1A, RGL4, PPIL3, POLM, DAPK2, EXD3, TNR, XDH, JUNB, DUSP1, LRRC4, KIF5A, CEP43, BCAS1, IFT140, MAD1L1, S1PR1, HES1, CHRNA1, GABBR1, SPDYA, KCNAB3, IFNL3, DIRAS3, ARHGEF7, KDM5A, MTG1, EMC9, ATXN3, CNKSR3, TRAPPC2L, SRSF11, NFXL1, PDGFB, CPSF4L, FBXL8, RSKR, ZNF620, TMBIM4, MSL1, PCDHGA7, AGAP5, ZNF264, NEMF, ZGRF1, TM2D1, C2, CBFA2T3, SLC37A1, PLA2G12B, FMNL1, ZNF331, PLK5, STAR, GIGYF2, SLC17A9, TBC1D4, TRIM41, SLC5A11, CDK12, LURAP1, ZNF839, GBP3, PNKP, SNED1, MLLT10, PLIN4, ERICH1, RELT, NKIRAS1, WDR47, IL17B, MRNIP, GCDH, SIRAL2, DHX35, HEXD, CALCOCO1, CDC20B, INVS, VMAC, TNNT3, PROSER3, ALDH1A1, CASQ1, RAD54B, OSCP1, GPBP1L1, VPS26B, SEC61A2, SPDYE6, DEPDC5, CALHM2, ZNF280B, ZNF335, BRME1, TFPT, SYT15, GPR161, ZBTB8A, RNPS1, HEPHL1, SATB1, ZNF578, RBMS2, ZNF418, EML2, SLC26A5, LTBP3, ITGA10, RPRD1A, PRR14, ZNF382, ATP4B, LRRC71, MRLN, KHDC4, ZSCAN30, SKIL, SHBG, FEZF2, LGALS4, PAK6, LYRM2, PTCD2, PROB1, PATL2, PLB1, WDR76, CDT1, IRAK2, ZNF875, ELOF1, ZNF333, ACVR2A, ARHGAP45, RSPO4, FBXW12, ZNF17, JMY, PPM1L, ZNF587B, THBS2, APOBEC3F, PISD, XRN1, PHLDB3, MXI1, RGS3, ARL9, UBXN4, ATP2B2, CTAGE6, SLC71A1, EYS, CADPS, RPH3AL, ZNF181, CTDSPL2, FBLIM1, ADAM22, TEPSIN, ZNF490, TRMT1, PTGR2, TRIM36, CAPS, PPARGC1A, FGGY, ABHD12B, SPDYE5, ADAMTS12, SPDYE9, EPS8L1, CBX6, IGDCC3, SRPK3, SFXN2, FAM221A, HECA, ZNF141, CREB5, ZNF506, SLC2A11, FGFBP3, DNAJC17, BMPR1A, GREP1, SLC41A2, GALNTL5, RTL8C, ATP8B2, AUP1, ARFRP1, PABIR2, TRIM44, WIPF3, ZNF726, SMCR8, SLC26A7, VWA3A, CHD5, STK11IP, NR3C2, DACT3, CACNA1F, EZH1, TBC1D3, GMDS, RNF125, KLHL35, ZIC4, DNAH8, ZNF346, NAT9, DAAM2, GK5, TOMM20L, PLCB2, BLCAP, MRE11, USE1, RNPC3, TRMT61A, CCDC24, PLEKHN1, AP1S3, CGB7, SERINC4, NOL3, CTAGE15, LCN12, ABHD18, EZH2, ZNF665, ZBTB46, DQX1, FNDC8, NPEPL1, ARHGAP44, SH3BGRL3, INPP5A, SMARCD3, SOX6, ZIC1, ZBTB39, TRIM56, GAN, KIF6, CROCC, CEP72, SLF1, VEGFA, CD74, WDR20, TEX46, KLF9, MAML3, ZFAND1, ZCCHC8, NEK1, VWA5B2, PHTF1, DDX11, SLC16A9, KIAA1549L, CBLC, SYT2, FOXD4L5, TCERG1L, BEND4, TAC4, HOOK2, FBXL16, PCDHA2, UBQLN4, IGF2BP3, FAM13A, TH, ZNF394, PRDM15, PDE6C, BOK, HFM1, SSH2, PITX1, GALNT16, H2BC15, LHX3, CTBP1, GPR35, FAM219A, TSNARE1, COL6A1, PTPRH, NAPRT, ISY1, CFAP119, ZNF718, SPDYE1, IZUMO4, RGS6, TCTN2, L1TD1, CPSF7, NXNL2, ZNF610, ZNF850, YJEFN3, BACE2, PRPF3, OGT, ZNF785, ETFBKMT, RAD18, CHCHD6, KLHL17, KLF4, GRTP1, MTM1, ZNF714, MTCL1, NR5A2, KCNK12, PCF11, NME3, TOR3A, ZNF211, ACAD10, DUSP19, PSMA1, SLC24A4, WNT4, ZNF257, CFAP126, HSPB9, FAM161B, CXorf38, RBM41, TNFAIP2, ARMC7, RERG, GRAMD1B, TSPOAP1, RSBN1L, DZIP1L, AKAP5, UBE2V1, IQCC, KLHL8, DHDH, AP3M2, CHKA, QTGAL, NCAM1, SULT1A1, METTL17, ZNF710, RPS6KA5, GPATCH2, ANKMY1, TIMM8A, MATCAP1, DPF3, ZNF888, RUNDC1, AQP1, MAP3K13, GPM6B, MICALL1, LHFPL4, CKB, ZC3H8, AHRR, DBF4B, MLH3, FBXW10, ATP1A4, ANKRD18A, CYP20A1, TRIM69, GAPDHS, RYR3, TMEM184A, ZNF354B, SPRY3, HEMK1, LVRN, KPTN, ABLIM2, TRPV2, MOCOS, DRC9, KCNMB3, SLITRK5, ARHGAP27, IQSEC2, CWF19L2, TPPP3, AXDND1, MCTP1, FAM156A, CEP83, CYGB, KIF18B, TMEM204, CDK10, IFT38, FOXL2NB, RSF1, COPS7B, GRM2, DEPDC4, SYNJ2BP, TCF24, NUP153, CABLES1, ZNF587, PNN, PRKRIP1, NUP62CL, OVCH2, GSN, RBL2, LMF1, PRR5-ARHGAP8, YEATS2, LINC02798, TSPAN10, GPR132, TSPAN11, LEKR1, PRICKLE2, LOC124900372, CLDN3, ZNF846, ANKDD1A, ADIRF, LOC102724023, ZNF609, GATD1, MEGF9, HLA-E, TSSK3, TIGD5, CDKAL1, BCL2, PARD6A, ZNF433, LPAR2, KIFBP, KHDC1, PCDHGA6, ANKRD13C, FAM114A1, HOMER1, TMEM106A, MAPK10, MB, TPRG1, TMEM151B, ZNF514, ZNF600, EEF2K, TAS2R14, ACER2, CEMP1, CCDC138, VCAN, RAB27A, COBLL1, ZYG11A, ASB7, MMP24OS, NRXN3, USP42, CYTH1, ANGPTL4, BCL2L2-PABPN1, WDR90, CWF19L1, ANKRD44, KSR1, MPI, TTC23, PPIP5K1, ARNT, SPDYE11, STX2, H2BC17, LHX2, SUGCT, PGAP1, RIMKLB, OSBPL2, DNAH3, GPR160, SEMA3F, KCTD19, SLC2A4, OIT3, CYP27C1, OTUD3, SLC60A1, GOLGA6L9, ARMH3, SEC22C, PPP1R13B, IQCH, PCDHGA4, GARIN4, ADORA2B, SASS6, CCDC91, SYP, DMGDH, MTA3, BLVRA, CLBA1, METTL2B, LOC102723655, GSDMB, SYCE2, ZXDC, LATS1, KIN, GOSR2, ZNF121, MAPK14, USP36, GARIN2, CARF, THAP8, CDIN1, RYR1, FGF22, CIART, GPN2, IFT122, TTC31, PELI3, TK2, OSER1, RIC1, JOSD1, GRK5, GPR88, MACROH2A2, MEMO1, FABP3, SLC10A7, CNKSR1, FCHSD2, GRM6, ANPEP, CDHR3, IQCK, PLLP, CDAN1, NUFIP2, ZNF454, ADORA1, ADGRV1, PLIN5, FAM219B, TATDN2, ZNF14, LIMCH1, MYH11, HSPB8, THAP6, RBPMS, NCR1, KPNA5, GARNL3, ZNF571, PCDHGB7, BICRA, ENTREP1, ITCH, ZNF783, CDCA7, FAAP20, LRP4, TIRAP, LRRC27, MYO1F, KDELR3, MSH4, NID2, GRM4, APOL6, MMP24, SLC14A2, SPDYE18, SLC25A42, SLC25A45, TYSND1, CCDC171, TNFRSF25, PLCL2, EXOC8, CTAGE9, DUSP28, SPDYE2, SEZ6, PTGER4, RASGEF1C, SFSWAP, CEP126, SLC75A1, GABRG2, KLHL25, ZRANB1, DUSP2, GPATCH8, CCDC40, INSL4, METTL22, LRGUK, CLK1, TPM1, POLR2J2, FCHSD1, ZNF589, C2orf78, ANKRD39, PCSK4, EIF4ENIF1, AMDHD2, SPDYE2B, MIMS1, IFNGR2, MC1R, PLPPR2, PDLIM3, PCDHB15, TP53TG3, NPHP3, SYT7, DENND6B, CSNK1D, MAPK15, TBC1D2B, PCLO, DHX32, SHANK3, BCAS4, FBXL20, GDPD2, ESCO1

Column: pntd.0014593.s006.xlsx-1_0_DOWN-OROV1_Only
Genes (834): ZNF775, KCTD7, NSUN4, DTD2, LIX1L, DCTN5, SNX11, RNMT, SIRAL2, NTAQ1, WASHC1, GFOD2, KLHL23, RFC4, YTHDF1, CCNH, CTDNEP1, CRIP1, RELL1, PUM2, TSC22D2, SLC1A3, HS3ST3B1, HIC2, FOXO6, MRPS31, SKIDA1, ZNF226, RPP21, WHR1, MBNL3, RASA1, HUS1, ZNF749, GRK3, FRMD4B, GPRASP3, USP3, HCFC1R1, TMEM205, SORBS2, RHOG, LHX4, ZNF33A, PCDHGA3, MED18, ROR2, IFNAR2, ATP6V1B1, ALKBH1, KBTBD7, REST, SCAMP4, FAM13A, PSMG2, MTURN, AVPI1, NME6, TTC5, LHFPL2, SNX33, LOC122455342, ZSWIM1, SLC25A35, TMEM256, NUDT22, FBXO34, INO80E, MUC15, ISM2, ZBTB7A, NEMP1, SLC1A4, ARV1, ANXA8L1, C12orf56, ZBTB40, SLC66A1, DYRK2, CDCA7, IQANK1, GNB1L, TRMT61B, SH3TC2, PNPLA8, TRIM33, PIGH, MIMS1, TMEM209, XRCC4, AMER1, AGO4, PLEKHG3, XKR8, RREB1, EPM2AIP1, ZFAND2B, CLN3, KRTCAP3, GTF2E2, ZNF286A, SCRN2, TRIB3, LOC102724560, PATZ1, FXYD3, SH2D4A, THAP5, CYP2S1, SHF, ZNF772, PSME1, SPC24, RNF6, TRIM71, DNAJC9, SLA2, ZNF692, CPAP, GDAP2, ELF5, ZNF282, MCF2L2, GATD3, CRB3, TAF8, NR1D2, MLLT11, TRIML2, SLC25A29, PTBP2, LIN37, AUH, PLEK2, NRIP2, EZH1, PPP2R3C, RPP38, C1orf21, METRNL, RHPN2, SFTPD, BBC3, ZNF8, ZNF599, CECR2, CTSH, NAA80, UXT, ZNF266, MIER3, GRK6, UTP3, PRUNE1, ZNF417, PMF1, SULT1A4, LOXL3, LRRC1, ZNF562, TENT5A, INO80, ZNF470, CASTOR2, LOC122539214, ZNF764, LRRC37A, TSPAN5, FSTL3, KAT2B, CEP95, TPRA1, SNUPN, ANAPC7, ZNF473, SLC35H1, POLDIP3, DYRK1A, PWWP2B, TRIM38, KLF6, COP1, SEMA4F, ZNF397, EPC1, TIMM22, ALG14, MAP3K9, ARL8A, CCDC120, ATAT1, CBLN3, TEAD4, SLC12A3, TMEM102, FAXDC2, ELF4, ARGLU1, TESK1, HSPA1B, FOXK1, TIAL1, ZNF492, ACTMAP, YIPF6, TRIP4, CDKN2AIP, TCAIM, ZNF713, TRIM55, PACSIN3, IFRD1, C2orf15, SEC24D, SLC40A1, ARL4A, KIF12, MICOS10, KDSR, USP46, SENP2, MAST3, RNF8, DUS3L, ST8SIA4, CAPRIN2, UMPS, VGLL3, DENND6A, PDCD2L, ARHGAP22, S1PR2, MED22, CCNT2, RAB40C, MBD4, TP63, EEF1E1, CDK17, PMM1, NECTIN3, CWC25, ZNF587B, C14orf180, ZNF608, IMMP1L, TCAF2, DNAJC18, NUSAP1, ASRGL1, DDRGK1, ZNF605, STX6, ENDOD1, THEM6, RFXANK, TGFB1, UBE2Q2, ZRANB2, PPP2R2D, ZBTB22, ELP5, GPR78, CLCA2, RAD51D, XRCC2, SP140L, FGF11, RRM2B, RILPL2, LSM5, ZNF516, ZSCAN20, HIRIP3, CAMK1, ZNF524, TMCO6, RNF149, ACYP1, INPP5K, DNAJA3, CEP97, DHFR2, L3HYPDH, ERN1, ERVW-1, MOAP1, RGS10, FEM1A, NOM1, TFAP4, WDR83OS, TMEM140, PLPP6, ZC3HC1, EXOSC2, ZNF615, COMMD5, ZC3H11C, GTF2H2, SULT1A3, TTC9C, EXOSC6, CRYAB, PAX8, ASB1, TRPV3, DSTYK, TXNL4B, RUMY3, ZNF770, ACAD11, ZFP82, C3orf38, HINFP, SHPRH, OTUD6B, ITFG2, PLEKHA3, PHACTR1, TXLNA, ACSL6, CCNL1, VPS37C, DDX46, FBXO27, RPP40, BHLHE41, CLSTN3, MTRFR, ACTR5, TMEM17, RASGRP2, IQSEC1, HRH1, WDR72, BCORL1, CREB1, KTI12, SAPCD2, ZNF277, FKBP2, ZNF766, LYSMD1, DDX17, MYCL, SPATA2, MPST, ZCCHC8, THAP1, TRIP10, VEGFA, C2orf68, AP4S1, FCSK, ACBD6, MDM4, TMEM170A, TMEM165, PTOV1, THAP11, PDE8A, MIIP, TRIM62, SPIN4, C3orf52, SLC35E4, FASTKD3, DHRS7, ZNF552, DPF3, WDR74, KBTBD6, TOPORS, KDM6B, CD274, SIGIRR, BAG5, DNAJB9, ORC2, USP25, ZNF780A, ZNF419, TESMIN, ZFP37, ZNF823, LCNL1, AGPAT4, HSD3B1, NUPR1, ZNF205, MATR3, PALS2, CYP27B1, MARCHF5, FN3KRP, KCTD21, ZC2HC1A, CYP19A1, QKI, PNN, KCNK5, MTERF1, TMEM92, CPPED1, ARRDC2, S100A13, CYP2J2, ELF3, E2F2, MOB2, SH2D3A, SGK1, ZNF776, RNF138, UQCC3, PPP1R10, HLA-C, TRIM52, PGBD2, SLC35B3, CNPY2, ZNRF2, TMEM141, SEC23IP, BACH1, MSANTD4, TBC1D12, RRAS2, LAMC3, ID3, LOC728743, MCIDAS, TRMU, TRIM13, TAF7, UBE3D, RASSF1, RNASEL, NMI, IER3IP1, CLEC7A, CBS, STRA6, CNOT11, CYRIA, DAPK1, PMPCB, IFT22, LUC7L3, FOXD1, TBC1D25, RUMY4, DGLUCY, RBL1, TRIM5, NDUFV2, ACKR3, ZXDA, TLCD5, ALDH2, DHRS1, MIEN1, GGCX, KDM8, CEP85, TSSK4, TMPRSS2, ZKSCAN4, C6orf62, NAP1L4, ERVV-1, LIN7C, ZNF260, TAF6L, FCHO1, COMMD3, SLC25A53, KANTR, KCTD15, SMUG1, ZNF443, SENP1, MRPL46, ZNF891, GJA1, COQ4, ZKSCAN8, EPS15L1, LRIF1, ZNF653, CENPI, TRMT10B, ZNF24, PNCK, SLC39A4, TEX19, RP9, ZCWPW1, STYXL2, ADIRF, INPP5D, RBM14-RBM4, BRAP, INTS4, ZFP90, RASGEF1A, RUMY2, NMRK1, TRAF3IP2, MUC3A, FEM1C, TINF2, SOCS6, TEKT5, GDF15, DUSP5, NUMBL, IRF2, PECR, FAAH2, MAIP1, NR3C1, TP53BP2, ZNF280D, DCUN1D4, ENOSF1, SSU72, CCDC9, SRRM5, PCGF1, PFDN6, ABHD11, BEND7, HPS4, RNF168, OTX1, UFM1, ZNF440, NR1H2, BCL2L2, CISH, LOC102724428, RPL22L1, CNOT3, TADA2A, ZNF786, UPF3B, APOBR, RMP24, SH2B2, TMEM243, MPZ, SLC5A10, OCLN, NIPSNAP1, CLEC1A, SEC14L4, ACBD7, TMEM186, FOS, TSLIG2, COX19, CRK, ANGPTL2, VAMP2, MAP3K8, STAM, DHPS, ZNF529, FAHD1, KRT15, RUMY1, ZSCAN16, SGO1, GSDME, KRTCAP2, PNISR, ZNF281, CPT1B, FEM1B, TUT7, PLA2G2F, SPOPL, TVP23B, TMIGD2, LMBR1L, ZYG11A, PER2, STX18, GJB7, GSTM3, GABARAP, RNF111, ZNF235, LARS1, PBX1, DENND4A, CCDC32, TAF1A, PPFIA3, SPRTN, N4BP1, ZBTB17, CDR2, ABCD4, CDC42EP1, BNIP1, CRCP, ZNF234, MAU2, ST6GALNAC6, MARS2, AAR2, PFKFB3, BCL2L1, RAB5A, N4BP2L2, ORAI1, LDHD, ZFX, SLC35D1, RBM4, ZBTB49, ADM2, RANBP6, RNPC3, NKD2, ZC3HAV1L, DDX5, STK16, PDP2, SPIN3, NFKBID, BAHD1, TSLIG1, ST6GALNAC2, KCTD11, YJEFN3, COX10, MPP1, PRP4K, PPA2, LGALS16, PRNP, NEIL3, MRPL53, RNF43, ZNF224, CHAMP1, STX17, JMJD6, ZFAND5, ZBTB48, TPRG1L, JMJD4, VEZF1, NUDT14, FAM149B1, EAF2, ZBED5, PCDHA12, SARS2, TMEM135, LOC124905564, LCA5, EDARADD, VPS28, ZBTB5, ADNP2, PRR9, RBM39, FAM221A, SIAH2, FAM204A, ZNF19, STON1, SRSF5, GTF2H2C, NBPF1, ZNF750, SYNE3, RAB11FIP5, CEP89, USP51, ZNF576, SHLD3, VIPAS39, ZNF586, GLIPR1, ZNF345, ILKAP, STX7, PDF, MTRF1, CSF3R, LIN7B, PPP1R3E, DECR2, HSCB, NFKBIL1, PRR3, SFPQ, HRAS, SREK1IP1, MALT1, GGNBP2, GTSE1, METTL4, L3MBTL3, TMEM217, SLCO1A2, ING4, MAPKAPK5, HSBP1L1, TES, TAMM41, FNBP1L, AUNIP, PCDHA6, IFT43, ZNF655, RASGRF2, SDHAF2, WDR83, HSPA1A, FBRS, AGL, RCOR3, TRMT11, TYW2, LENG1, CNOT12, MEAF6, ZFP36L1, HLA-B, ZNF594, NSMCE3, LCMT2, CNPPD1, PRPSAP2, PHF6, RNF14, ZNF548, GCNT1, RNF103, AZI2, AEN, ERVFRD-1, MAFA, SCNM1, SH3BP2, METTL3, ZNF611, RAD52, TMEM115, IL7, AGPAT3, CTTNBP2, TSSK2, ATF7IP, DNAJB12, HSF2, ZNF32, DLL1, SLN, TBC1D7, ZSCAN9, DEDD2, ZNF623, ZFP36L2, PARP16, ANKUB1, CSNK1G3, SPATA2L, ARHGAP12, ZNF169, PHF7, SHISA9, ARL15, GALK2, MATCAP1, MGA, SMYD2, PEX11A, CCDC33, SUOX, SLC25A19, ZNF436, ITGB1BP1, BOLA2-SMG1P6, LRATD1, ECHDC2, HNRNPUL1, ZNF215, HP1BP3, ZXDB, WDR89, RASGRF1, KRABD4, TMEM138, ANKRD24, ZNF852, TTF1, CASP2, ZNF398, PITPNC1, CD99L2, PPP1R3B, USP31, ZNF391, H2BC4, SLC6A15, CALCOCO1, MIER2, TTC14, HBP1, C8orf58, SLC38A9, ZNF283, C18orf54, ENDOV, HERC3, MIS12, PDSS2, MAPK4, RCOR1, CCSAP, ZNF574, POFUT2, ZIC5, POLR2J2, MIEF2, MNT

Column: pntd.0014593.s006.xlsx-1_0_DOWN-OROV2_Only
Genes (1155): NUP88, DFFA, RTN3, STXBP3, OAT, ERCC5, P4HA2, ENO3, TBCEL, TPM4, USP28, KIAA1217, TUBG1, THOC7, TALDO1, CHD4, C6orf89, MEX3B, CKAP4, ARPP19, NMRAL1, IPO5, BORA, TPMT, SLC25A39, PRPS2, BLOC1S2, DESI2, IKBIP, ACSL3, CALU, MND1, GPAM, MRTO4, SLC25A28, TMEM184C, BAG6, POLD2, ASCC2, DIS3, KPNA1, MED27, GSKIP, SUPT16H, CREG1, PDIA5, NLN, ACTB, MICU1, SLC5A6, SRP72, CUL3, RHOQ, RRN3, LARS2, EIF2S1, PEMT, CENPE, NGRN, CKAP2, HDDC2, SNX6, TOR2A, MTDH, TEAD2, CMSS1, SNRNP200, C4orf33, HNRNPUL2, DPAGT1, RHEB, ARMC10, NAA50, ANAPC10, EIF4EBP2, TTYH3, MTRR, CHIC2, SFT2D2, ABHD2, IPO11, BTG2, GLE1, SEC23A, TMEM107, TENT5B, EXOC5, RRM1, PGM3, LIG1, NID1, DGCR6L, GGH, ITM2C, BLMH, CCDC106, ZMYM3, OTUD4, TERF1, MCRIP1, MYADM, DNM1L, MBTPS2, TKT, ACP2, ALDH16A1, HSP90B1, LRPPRC, GLYR1, ESYT1, PELP1, CDK9, DBT, CCNI2, EIF3B, TUBA1A, TNFRSF10C, YWHAQ, MDH2, SURF4, CCDC22, ACSS3, CMPK1, CCDC25, ENAH, DSCC1, TOPBP1, WRNIP1, ERLIN2, SIGMAR1, BPNT2, HAPLN1, PPIG, POLR2C, SETD3, YPEL2, TOR1B, SMPD2, CCDC86, DYNLL1, HIP1, TRNAU1AP, STARD3, REEP5, PLGRKT, EIF4G2, CLTC, PCLAF, TNPO3, RPN2, TRPT1, RBM10, CLMP, METTL25, TLE5, LRPAP1, CHMP5, LXN, SEC61A1, NANS, RDH11, PGAP3, MPV17L2, GFM1, TOMM7, IQGAP1, CAPNS1, RECQL, BRD7, TCOF1, YIPF5, LONRF1, ZNF629, EIF3K, BASP1, PRPF40A, ATP1B3, STT3B, NOLC1, ARPC5L, FN1, RPL7, GLB1L, NDUFB7, UBE4B, RAG2, CACUL1, STK38L, PLS3, PRKAR2A, RMDN3, DYNC2I2, WFS1, ALDH3B1, HM13, NPTN, CHD3, ALG3, ACTR3, LSR, PRELID1, ANGPT4, FIBP, FAM174C, GNPAT, TMEM127, LGMN, MEN1, TADA3, UTP14A, METTL26, POGLUT2, CLNS1A, TMEM50A, TNIK, CHPF2, CTSL, TMEM33, C9orf78, MB21D2, MYL12A, CDCP1, LAMTOR3, MAPRE1, PDIA6, TMED2, GALNT1, PAK2, MRPS33, MYORG, CLDN23, AFAP1L1, CSK, MTIF2, SGCB, STK25, RANBP9, NADK2, PFKL, ANLN, VTA1, RRP15, AP1M2, ADAM17, RNF141, TWF2, SYAP1, LAMC1, TARS2, ATP6V1C2, ADAMTS1, DDX41, EMC7, MRPS10, TCEANC2, SSRP1, NPC1, PPID, MTMR6, KPNB1, SKP2, GET1, VOPP1, LAMP2, TMTC3, CSE1L, MAP1LC3B, SNAP47, ST13, URI1, OBI1, GNAS, MAL2, SLC31A1, ANKRD27, TMEM184B, SHCBP1, XPNPEP1, SLC25A3, MAGEA9, SH3PXD2B, UXS1, DCAF5, NBPF14, LONP2, PIGK, CANX, APP, SEC23B, NDFIP2, CEP63, GNL2, BTBD7, HEPH, ACAD8, COPS6, ITPK1, RBAK, CCDC169, SERPINH1, CCT4, NSUN2, EHD4, EI24, UCHL5, LMAN1, CDK16, PACSIN2, CPVL, DHX33, LOXL2, ZNF687, TTLL4, LAMTOR1, FITM2, RXYLT1, TMED3, EFTUD2, SESTD1, VPS4B, CERCAM, GOLM1, SEPHS1, GLT8D1, TTLL12, NCK2, SLC25A23, RRP7A, DDX21, ARL6IP1, COPB2, ITGB5, TWF1, UROS, TXNDC5, SORT1, PTPRF, KCTD3, ADAM8, PPP3CA, TMEM43, APEH, ZDHHC20, FOXRED1, UBAC2, FAM114A2, AURKAIP1, NAT14, WARS1, BAG3, CTNND1, PRDX4, SLC49A4, ZMPSTE24, RBMY1J, GPLD1, GET3, MME, HYCC1, TACR1, PLS1, RAB31, ADGRG6, DNAJB11, MRM1, SLC10A3, LRRFIP2, EEF2KMT, CETN3, HSPA4, VWA1, BSG, IARS1, RSL1D1, CLCN3, NCAPG, OS9, VMP1, SLC23A2, MBTPS1, PERP, ERI3, CCDC47, CYBA, COG2, GNB1, CYP51A1, KIF4A, ABCB10, FOXN2, CNP, CAPRIN1, MED25, DEPDC1B, TPD52L1, RPIA, PEX26, CORO1B, XPC, SEPTIN11, MAP3K20, ATRN, HYAL2, COX4I1, CHST14, LEMD2, SLC44A2, IPMK, MOB1A, COASY, MAPK6, TBC1D9B, GOLGA7, FYTTD1, FOXRED2, TYW3, GANC, PSMA5, UPF1, MTCH2, SPATA24, ITGB1, SAMM50, CES2, CYP11A1, LAMB1, NUP160, AP2B1, SSH1, DAG1, SLC39A14, TNFRSF21, REEP6, SLC2A8, AP3S1, BCAP31, ABCF2, SERTAD4, M6PR, STK26, PRKCH, SH3BGRL2, TCF19, ULK1, FDXR, IGSF3, DDOST, NUP42, SELENOF, CDC50A, ELAC2, PPP5C, APRT, UBFD1, ERCC3, LMNA, CD276, GYG1, LAMP1, NKIRAS2, DAP, FAHD2A, SMIM19, MAP3K7, NKAP, LONP1, KDM1A, ORMDL1, SMC5, CCKBR, TMEM214, CFAP57, ALG10, SMC2, LARP1, CEP78, PDIA4, MED24, COPB1, PRMT3, RCAN3, MAGEB2, C1QBP, NEK9, WIPF1, NSF, SLK, F2RL1, FECH, EIF3E, PTMS, YME1L1, MFSD6L, APLP2, FZD2, SREBF2, GSPT1, SNTA1, FADS3, WASHC5, ALDOA, MARVELD1, MPC1, ADAMTS3, TFDP1, EIF4G1, GNB4, SLC38A7, PHKB, RNF144A, EPCAM, DAZAP1, ADPGK, TMEM237, SEPTIN7, UBLCP1, TATDN1, GALNT7, RHOC, BUB1, SOAT1, SPRY4, DSE, ACTR10, ARF3, CCZ1, DHRS2, RAB1B, SLC16A1, SACM1L, PTPN11, ITM2B, KLHL5, SCAMP1, SNAP23, LANCL1, CINP, XRCC1, ERP44, SHKBP1, JAM3, UTP4, COX7A2L, TUBGCP2, PSMB3, TMEM38B, VAT1, TK1, HDLBP, PDCD6IP, VPS16, HACD3, HSPA14, MRPL35, CLSTN1, ZDHHC13, GNAI2, AVL9, SRPRA, STOM, PLOD3, PMPCA, SMAD2, YKT6, MMS19, LOC102723996, TMEM94, PET100, NUCB1, EIF2B1, DSN1, NOSIP, ALDH18A1, MAGEA4, GLB1, SELENON, SLC37A4, RPN1, TRAPPC11, MINPP1, ERGIC3, JPT2, SUCLG2, ICMT, SLC35B2, NQO1, HYOU1, EXT2, RABAC1, SH3KBP1, CS, INIP, NUP107, PRPF39, DHRS13, CCZ1B, ATP2B1, FUCA2, CEBPZ, ZNF302, GRN, ICAM4, DSC3, TGFBRAP1, DDI2, HMGN5, ESS2, SMS, PSMD12, PPP4C, MACROH2A1, SMARCA2, CDCA2, COPG2, PSMD2, POLDIP2, SEC62, EMC1, HMOX2, RRP9, MOB3B, FXYD5, DCAF12, SELENOI, WDR1, PPP2R1B, BTF3, MCM4, OSTC, FARSA, PITRM1, GTF2B, FGFR4, AGTRAP, IK, SLC35E2B, ECH1, PIGU, MMGT1, VMA12, GLRX3, UROD, MAP3K11, FGF2, POLR2D, ADISSP, GTF3C4, PDHX, TSFM, TRIP6, COPS4, PIGS, POFUT1, IGBP1, CSAG1, SF3A3, FURIN, NOL6, PAM, EDC4, ARL6IP6, LAPTM4A, SCOC, MARVELD3, SEC13, HTATSF1, LRRC59, CTR9, TP53BP1, ARPC1A, STEAP1, KDELR2, SPCS1, TSR1, CARM1, CYCS, ACTN2, SPPL3, AIDA, MAD2L2, ADAM10, TJP3, CYB5R3, TXNDC12, CST3, PGLS, OLA1, RAC1, CLIC4, RCHY1, ATXN10, RUVBL2, ARL6IP5, COPG1, ENTR1, ARSB, SGO2, SUCLG1, F11R, ARL2, YIPF3, MIS18A, HARS1, OLFML1, ECHDC3, FANCI, NUDT5, TIGAR, TRAK2, CNN2, SRD5A3, TRMT6, ADD1, GLRX5, ELP2, SNX3, CRIM1, PEX19, AP4B1, SFRP1, GJD3, SLCO4A1, CAPZB, ENOX2, CDH1, FUNDC2, EIF3H, MCM5, OSGIN2, RSU1, TRMT1L, GNPDA1, FBN2, TRMT10A, GFUS, APEX2, SLC9B1, LRG1, VPS35, IL36RN, GARIN5A, GIPC1, GTF2F1, CTSZ, SLC9A6, SRF, TSR3, AGPAT5, ITGA5, DNPH1, MECR, NUDCD3, PRPF8, SBDS, ATP2C1, TBC1D8B, SNX1, HDAC3, NUBP2, ENTPD7, RAMACL, PDHA1, HMGA1, FUBP3, ATP6AP2, TOR1AIP1, TAGLN2, LASP1, SNX22, PPARA, FOCAD, TUBA1B, AGPS, MRM2, RNF40, OGFOD1, LAPTM4B, RAP1A, NDFIP1, PTDSS1, CD151, MDK, NNT, TCTN3, SLC25A4, ELOVL5, CDC25A, PRKACA, GHR, ATP6AP1, DDX27, SPTLC1, NDUFB9, AHCYL1, LRRC47, PRDX5, NAP1L1, PI4KB, MRPL37, ADAM9, GALE, UFC1, GADD45GIP1, MREG, TPGS2, AFG3L2, PCDHB2, FAM241A, PTTG1IP, ELK1, VAMP3, CBLL1, ADGRE5, SLC25A17, MTCH1, PGAP2, MAP1LC3C, PRDX2, POLB, PPP1R14B, RCN2, TOP1, YIF1A, MTLN, C19orf81, DGCR2, SPINT2, GRAMD4, HS1BP3, S100A11, BCL2L12, TPD52, IMPDH1, ELOC, G6PD, KPNA6, ACSBG1, GSS, PELI1, DCBLD2, TRAM1, SCYL2, EIF3CL, CYB5A, BAP1, NACC1, ATP1A1, MAPK9, DLST, IDH3G, TMEM208, ATP2A2, ANXA6, RER1, ADIPOR1, PLD3, BRAT1, ACAN, PIK3C3, GTF3A, SLC41A3, VKORC1L1, MNAT1, CENPK, RANBP1, C12orf43, TM9SF2, TIMELESS, GIT1, SAFB2, DDX54, BPNT1, NUDT3, TMCO1, RNH1, PSMD3, CBY1, TCP1, C1orf122, LTA4H, SSR2, SPTBN1, LTV1, EFL1, FBXO45, CUEDC2, PPA1, ACVR1B, ATF6, ATP5F1E, CYC1, GINM1, SHLD2, SF1, SNRPD2, RNF167, RIC8A, GYS1, BCCIP, MLLT1, TUBB6, QSOX1, YIF1B, DCTD, ATP5MG, ECHS1, NPRL3, ATP5F1D, DNAAF19, ADD3, UBAC1, STT3A, ERBB2, HDAC1, RPP25L, RALY, RAB13, WIPI2, MLF2, RBM42, NOP58, CCNI, PDSS1, DCTN1, SH3BGRL, MAN1A1, NAPG, RSRC1, DHCR24, MAGED1, TRAM2, ACSL1, ZC4H2, TST, PLOD1, EBNA1BP2, HIBADH, ERGIC2, BZW1, RHBDD3, PPP2R5E, API5, NELFE, RBM3, OSBP, PRKAR1A, SLC2A10, ACTR2, EIF3C, TTC8, FAM20B, KANK2, MTHFD1, PINX1, MAP4K4, ELOVL2, RBMY1F, CENPU, SDF2L1, TCF3, SUFU, TUSC3, SUMO3, SPAG5, KRT7, VAMP7, ZDHHC9, NECTIN2, UBXN2B, PLEKHH3, TPR, RNF145, GFM2, DDX50, NHSL3, USP14, UBA6, ABCE1, HAUS2, UBIAD1, HPRT1, RAD23A, RIOX2, AHCY, QDPR, ABCG2, IPO7, TLN1, SEPTIN14, GNS, ZNF214, NOTCH2, NIPSNAP2, AP2M1, ZC3H7A, ATP6V1A, HEXB, ABHD17A, SEPTIN10, CDK8, DENND10, CCT7, DECR1, DCAF13, FBXO21, PRLR, PICALM, WDFY1, MGMT, CAST, MRPL21, PYGL, FKBP1C, POLE2, CALM3, WDR77, COLGALT1, PPP2CB, WBP1L, SELENOT, RPA1, CSRP1, IFRD2, MGME1, PXDN, TIMMDC1, ANXA3, NELFB, AMOTL1, NUBPL, ETHE1, TTC3, CLCN5, POR, PRKAA1, UNC13B, SEC63, HCFC1, ABHD12, TAX1BP1, CEMIP2, MBOAT7, XPO7, TMED9, SLC17A5, LYRM7, SPINT1, KIAA2013, EMC10, CDC40, SNRNP27, SSH3, TAPT1, ASAH1, TMEM218, WDR75, PRKD3, XPR1, SDF4, SYNGR2, ALG1, PSTK, ILK, SEL1L, TM9SF3, PTPN1, R3HCC1, TMEM183A, ASF1B, EPRS1, TGFBR1, FLOT2, SLC35A2, PTPN3, MCFD2, ATG4A, RWDD1, MLEC, VASP, FLOT1, SUN2, TMED5, DERA, B4GALT1, HMGXB3, WDR55, IARS2, TSPAN3, PPME1, CAMSAP1, DPY19L1, SSR3, PHKA1, PTPN21, SELENOP, FLAD1, UGGT1, ZNF525, VPS18, GIN1, CCDC82, UBA3, VPS26A, LRRC37A2, DDX42, RPS4Y1, NT5DC1, ISOC1, NSFL1C, TACSTD2, ERLIN1, RPL6, DRAP1, NECTIN1, LRATD2, LRP1, ASPH, NEMP2, PKP2, POLR2E, LMNB2, WASHC3, ETF1, SUCLA2, FBXW11, GTF2H3, PSMD5, MYL12B, VDAC2, ARPC2, ZMYND11, PDIA3, IL6ST, RMND5A, ATPAF2, GXYLT1, ATG4C, SEPTIN9, UBA1, PGRMC1, SLTM, SEC11C, CAND1, FBLN1, PALLD, DSG2, NIPA2, MOSPD3, HSPH1, HS2ST1, MLH1, MAN2A1, STPG1, DLD, NSRP1
